Paper: PMC11119684
Source: Rummagene, which extracts columns of genes from supplementary tables. Genes are given as human symbols even where the study used another organism, and not in the table's order.

Column: cimb-46-00246.nxml-Table_1-Gene
Genes (5): ACTB, CD99, CDKN1A, SOX2, TUBB3
